Paper: PMC11636586
Source: Rummagene, which extracts columns of genes from supplementary tables. Genes are given as human symbols even where the study used another organism, and not in the table's order.

Column: MC-64-44-s004.csv--ENSEMBL
Genes (1731): A2ML1, AAK1, AATF, ABCA6, ABCC4, ABCD3, ABHD15, ABL2, ABLIM3, ABR, ABT1, ABTB3, ACP5, ACR, ACRBP, ACSF2, ACSF3, ACSL1, ACSM1, ACSM5, ACTC1, ACTN3, ACTR3B, ACTRT2, ACYP2, ADAM32, ADAMTS17, ADAP1, ADARB2, ADAT2, ADCY1, ADGRA1, ADGRB1, ADGRD1, ADRA1A, ADRB2, AGL, AGMO, AGPAT3, AGPAT5, AHSP, AIFM3, AJAP1, AKAIN1, AKR1C2, AKR7A3, AKR7L, ALCAM, ALDH8A1, ALDOC, ALG10, ALG1L2, ALLC, ALOX12, ALPG, ALPK3, ALX3, ALX4, AMIGO3, AMPD3, AMTN, AMZ1, ANGPT1, ANGPTL2, ANK1, ANK2, ANKIB1, ANKRD1, ANKRD28, ANKRD30A, ANKRD34B, ANKS1B, ANO9, AP2A2, APC, APCS, APH1A, APOA5, APOBEC1, AQP12A, AQP12B, ARC, ARHGAP22, ARHGAP24, ARHGAP33, ARHGAP42, ARHGAP8, ARHGEF10, ARHGEF25, ARHGEF26, ARID1B, ARL5C, ARL6IP6, ARPC3, ART3, ASAH2, ASCL2, ASCL4, ASIC4, ASIP, ASXL2, ATAD3C, ATCAY, ATP11A, ATP5MC2, ATP6V0A2, ATP8B4, ATPSCKMT, ATXN7L1, B3GALNT1, BAG4, BAIAP2L1, BANP, BARHL2, BARX1, BARX2, BATF, BAZ2B, BBOX1, BCAN, BCAS3, BCAT1, BCL6B, BDNF, BEND7, BHLHA9, BHMT, BICRAL, BMP5, BNIP3L, BOLA3, BOLL, BPI, BPIFB2, BRD7, BRI3BP, BRME1, BTF3, BTN3A2, BTRC, BUD13, C13orf42, C14orf132, C16orf95, C17orf107, C19orf25, C19orf81, C1GALT1, C1QL1, C1QL3, C1QL4, C1QTNF7, C1QTNF9B, C1orf141, C1orf87, C1orf94, C2orf69, C5orf52, C6orf47, C6orf58, CA4, CA8, CACNA1C, CACNA2D1, CACNA2D4, CACNG7, CACNG8, CADM3, CALCOCO1, CALD1, CAMTA1, CAPN8, CARD11, CARHSP1, CASD1, CASP8, CATIP, CAVIN1, CBFA2T3, CBLN1, CBX8, CCBE1, CCDC175, CCDC181, CCDC57, CCDC81, CCDC85C, CCK, CCL26, CCM2L, CCNA1, CCNY, CCNYL1, CCR5, CCZ1B, CD177, CD200R1L, CD2AP, CD300A, CD300LF, CD36, CD48, CD59, CD7, CD70, CD8A, CDC50B, CDCP1, CDH18, CDH20, CDH4, CDH5, CDH6, CDK11A, CDK2AP1, CDKN1A, CDSN, CDX2, CDYL, CELF4, CELSR1, CEP112, CEP350, CEP44, CEP72, CEP85, CERKL, CFAP161, CFAP44, CFAP45, CFAP46, CFAP53, CHAMP1, CHRD, CHRM1, CIBAR2, CIDEA, CIDEB, CIDEC, CIROZ, CITED4, CIZ1, CLDN14, CLDN24, CLDN4, CLDN6, CLDN7, CLEC14A, CLEC7A, CLIC6, CLMP, CLN8, CLPB, CLPSL2, CLPTM1, CMTM2, CNGA3, CNIH3, CNMD, CNPY1, CNST, CNTNAP2, CNTNAP5, COL11A2, COL12A1, COL18A1, COL1A2, COL23A1, COL6A3, COLEC11, COMMD8, COMP, CORO6, CPA6, CPAMD8, CPEB3, CPLANE2, CPLX2, CPLX4, CPNE5, CPQ, CPT1A, CPXM1, CRACDL, CRB2, CRCT1, CREB3L1, CREG1, CREM, CRHR2, CRIPTO, CRPPA, CRYBA2, CRYBB3, CSNK1A1L, CSNK1G3, CST7, CST9L, CTLA4, CTNNA3, CUBN, CUL3, CWC27, CXCL12, CYB5R2, CYBRD1, CYLD, CYP1B1, CYP26A1, CYP26C1, CYP2E1, CYP2F1, CYP2U1, CYP4V2, CYRIA, CYS1, CYSLTR2, CYTH2, CYTL1, DACT1, DAOA, DAPK1, DBX1, DCAF11, DCHS2, DCLK1, DCP2, DCT, DCUN1D2, DDN, DDR1, DDX18, DEAF1, DEFB104B, DEFB107B, DEFB118, DEFB128, DEFB129, DEFB131A, DERL3, DES, DGKA, DGKE, DHH, DHRS2, DHRS4L2, DHRS7C, DHX37, DIP2C, DIPK1B, DISC1, DLG1, DLGAP2, DLX1, DLX2, DLX4, DLX5, DMBT1, DMBX1, DMPK, DMRT2, DMRT3, DMRTA2, DNAAF5, DNAH10, DNAH5, DNAH9, DNAJB6, DNAJC15, DNAJC17, DND1, DNM3, DOCK1, DOCK5, DOK5, DOLPP1, DPP6, DPYS, DRD4, DRGX, DTX2, DUOX1, DUOXA2, DUSP10, DYDC1, DYNC2H1, DYRK4, DYSF, E2F8, EAPP, EBF1, EBF2, ECRG4, ECSIT, EDDM3A, EED, EEF1A1, EEF2KMT, EFCAB13, EFR3A, EGFL7, EGLN1, EGLN2, EGLN3, EGR3, EIF3E, EIF3H, EIF4E, EIF4E1B, EIF5, ELANE, ELAPOR1, ELAVL2, ELFN1, EMX1, EN1, EN2, ENAH, ENGASE, ENO1, EOMES, EP400, EPAS1, EPB41, EPHA1, EPHB3, EPHX3, ERAL1, ERCC4, ERICH1, ERRFI1, ESRP2, ESRRG, ETV3, EVI2A, EVI2B, EVI5L, EVX1, EVX2, EXOC1L, EYA1, F11, F11R, F2RL1, FAM120B, FAM135B, FAM167A, FAM174B, FAM180A, FAM181A, FAM194C, FAM20C, FAM228B, FANCC, FANK1, FAP, FAR2, FARS2, FASN, FAT1, FAXC, FBL, FBLN2, FBN1, FBP1, FBP2, FBXO47, FBXW12, FBXW7, FCAR, FCGR1A, FCRL3, FDX1, FER1L5, FERD3L, FEV, FEZ2, FEZF1, FEZF2, FGF18, FGF22, FGF4, FGF5, FHIT, FJX1, FMN2, FMO2, FMOD, FNDC3B, FOS, FOSB, FOXA1, FOXA2, FOXB1, FOXB2, FOXC1, FOXC2, FOXD2, FOXD3, FOXD4, FOXD4L1, FOXE1, FOXF2, FOXG1, FOXH1, FOXK1, FOXK2, FOXL1, FOXL2, FOXP4, FRAS1, FRMD1, FRMD4A, FRMD6, FSCN2, FTH1, FUT2, FZD1, FZD5, FZD7, G6PC3, GAA, GAD1, GADD45B, GAK, GAL3ST4, GALNT10, GALNT9, GAP43, GARIN3, GAS1, GATA2, GATA3, GATA4, GBX2, GCM2, GCSAM, GDAP2, GDF6, GDF7, GDNF, GFI1, GFOD1, GGN, GIMD1, GINM1, GINS2, GJA3, GJB2, GJB5, GJB6, GLDC, GLI2, GLMP, GLRA1, GLRX5, GLT1D1, GMPPA, GNA12, GNAI1, GNG4, GP2, GP5, GPAT4, GPC1, GPC6, GPM6A, GPR139, GPR146, GPR25, GPR62, GPR83, GPRIN1, GPX5, GRAMD2B, GREB1, GRHL2, GRID1, GRID2IP, GRIN2A, GRIN2D, GRM4, GSC, GSE1, GSTM1, GSTM5, GSX2, GUCY2D, GYPC, H1-1, H4C13, H4C6, HADHA, HAND1, HAND2, HAS2, HAS3, HAX1, HBE1, HCK, HCN2, HDAC4, HEATR5A, HECW1, HEPHL1, HEXD, HEY1, HHEX, HHLA2, HIPK2, HJV, HK2, HLA-A, HLA-B, HLA-C, HLA-DOB, HLA-DPA1, HLA-DQA1, HLA-DQA2, HLA-DQB1, HLA-DQB2, HLA-DRA, HLA-DRB1, HLA-DRB5, HLA-E, HLA-G, HLX, HMGA2, HMGCLL1, HMSD, HMX2, HNF1B, HOOK2, HORMAD2, HOXA1, HOXA10, HOXA13, HOXA2, HOXA6, HOXA7, HOXA9, HOXB1, HOXB13, HOXB3, HOXB5, HOXB8, HOXC10, HOXC12, HOXC13, HOXC4, HOXC6, HOXC8, HOXD10, HOXD11, HOXD12, HOXD13, HOXD3, HOXD4, HOXD8, HOXD9, HPCAL4, HPN, HPSE2, HRH1, HS3ST3A1, HS3ST4, HSP90AA1, HSPA12A, HSPG2, HTATIP2, HTR2A, ICAM5, ID2, IFT38, IFT81, IGDCC4, IGF1R, IL12RB1, IL17C, IL17D, IL17RD, IL18, ILDR1, IMPA1, IMPA2, INAVA, INHBA, INO80D, INPP5A, INSC, INSIG1, INSIG2, INSRR, INTU, IPO4, IPPK, IRF6, IRX1, IRX2, IRX3, IRX4, IRX5, IRX6, ISL1, ISL2, ITGB1BP1, ITGBL1, ITM2C, ITPKA, IVL, JAG2, JAKMIP3, KAT7, KAZALD1, KBTBD11, KBTBD12, KCNA4, KCNAB3, KCNC2, KCNG3, KCNH8, KCNIP2, KCNJ16, KCNJ2, KCNJ8, KCNK10, KCNK9, KCNS1, KCNS2, KCTD5, KDR, KIF19, KIF21A, KIF26A, KIRREL1, KIZ, KLF13, KLHL14, KLHL20, KLHL35, KLLN, KNDC1, KRABD3, KRAS, KRR1, KRT3, KRT38, KRT7, KRT82, KRTAP12-2, KRTAP20-3, KRTAP27-1, KRTAP3-3, KRTAP4-1, L1TD1, L3HYPDH, LAD1, LAMB4, LAMC2, LBX1, LBX2, LCE3D, LCE3E, LCLAT1, LDHA, LDHC, LDLR, LDLRAD4, LEP, LGALS3, LGALS7, LGALS8, LHCGR, LHFPL4, LHX1, LHX2, LHX5, LHX6, LHX8, LHX9, LIF, LILRA1, LIMCH1, LIMD1, LIMS1, LIN28B, LINGO3, LMO3, LMX1A, LMX1B, LNX1, LRIF1, LRIT2, LRRC14, LRRC17, LRRC20, LRRC24, LRRC61, LRRK1, LRRTM4, LSM5, LTBP4, LTK, LUZP2, LVRN, LXN, LY6G5C, LY75, LY75-CD302, LY96, LYL1, LYPD6B, M1AP, MACROH2A1, MAD1L1, MAEL, MAF, MAFB, MAML2, MAML3, MAN2B1, MAP3K13, MAP3K21, MAPK9, MARCHF8, MAS1L, MAST4, MBNL1, MBNL2, MBOAT2, MCC, MCIDAS, MDGA1, MDM4, MECOM, MEF2D, MEGF11, MEGF8, MEI1, MEIS1, MEST, MET, MFHAS1, MGAT5B, MGMT, MIB2, MICAL3, MITF, MKKS, MKX, MLPH, MMP17, MMP23B, MMP27, MMP9, MN1, MNX1, MOGAT1, MOGAT3, MORN5, MPP4, MRGPRX4, MROH5, MRPL1, MRPL23, MRPL28, MRPL36, MRPL37, MRPS22, MRPS23, MRTO4, MSANTD1, MSC, MSI2, MSRA, MST1, MST1R, MSX1, MSX2, MT1G, MTARC1, MTMR7, MTUS2, MUC21, MUC4, MXRA7, MXRA8, MYBPC1, MYF6, MYH11, MYL1, MYL12B, MYL7, MYLK, MYO10, MYO16, MYO7A, MYOCD, MYOF, MYOM2, MYOZ3, MYT1L, NAALADL1, NADK, NAF1, NAGPA, NAPRT, NBEA, NCAPH, NCK2, NCOA5, NCOR2, NCR2, NDFIP1, NDN, NDRG1, NDUFA10, NDUFAF1, NDUFS6, NECTIN1, NEFL, NEK10, NEURL1, NEUROG1, NEUROG2, NFASC, NFATC1, NFATC2, NFIA, NFIB, NFIC, NKX2-1, NKX2-2, NKX2-3, NKX2-4, NKX2-5, NKX2-6, NKX2-8, NKX3-2, NKX6-1, NKX6-2, NLRP2, NLRP3, NLRP4, NLRP5, NLRP9, NMBR, NME1, NMNAT3, NMRAL1, NOBOX, NOTCH4, NPAS2, NPAS3, NPHP4, NPSR1, NPY2R, NR1I2, NR2E1, NR2F1, NR2F2, NR4A2, NR4A3, NR5A2, NRAP, NRBP2, NRDE2, NRN1, NRXN1, NRXN2, NSMF, NT5C1B-RDH14, NT5DC3, NTF3, NTM, NTN4, NTNG2, NUP35, NXN, NXPH1, OAZ3, OBP2B, OCA2, OLIG2, ONECUT1, ONECUT2, ONECUT3, OPCML, OPLAH, OPN1SW, OPRD1, OR10J1, OR10K1, OR12D3, OR13G1, OR14C36, OR1F1, OR2A2, OR2A5, OR2V2, OR4C6, OR4D1, OR4D2, OR4N4, OR51A2, OR51E1, OR52M1, OR5AN1, OR5H15, OR6S1, OR7D4, OR8A1, OSBPL7, OSGIN1, OSR1, OSR2, OTOP1, OTP, OTX1, OTX2, OVGP1, OXCT2, OXR1, OXTR, P2RY12, PACSIN2, PAH, PALLD, PAM, PAPLN, PAPOLA, PAPOLB, PAPPA2, PAQR4, PAQR6, PARP12, PARP15, PARP4, PARVA, PATJ, PAX1, PAX2, PAX3, PAX5, PAX6, PAX7, PAX8, PAX9, PBX3, PCBD1, PCBP3, PCDHA10, PCDHA12, PCDHA2, PCDHA3, PCDHA6, PCDHA7, PCDHA8, PCDHB13, PCDHB15, PCDHB16, PCDHB2, PCDHB3, PCDHB4, PCDHB8, PCDHGA10, PCDHGA11, PCDHGA12, PCDHGA3, PCDHGA5, PCDHGA6, PCDHGA7, PCDHGA8, PCDHGA9, PCDHGB2, PCDHGB3, PCDHGB4, PCDHGB5, PCDHGB6, PCDHGB7, PCDHGC4, PCSK6, PDAP1, PDE10A, PDE11A, PDE4A, PDGFC, PDHA2, PDHB, PDIA6, PDLIM3, PDPN, PDX1, PDZD2, PENK, PFKL, PFKP, PFN3, PGBD5, PGGHG, PGPEP1L, PHB1, PHF19, PHLDA1, PHOX2A, PHOX2B, PIAS4, PIP5KL1, PITX1, PITX2, PKDREJ, PKHD1, PKN1, PKP1, PLCH1, PLD1, PLEC, PLEK2, PLEKHA7, PLEKHG4B, PLEKHG6, PLEKHM1, PLVAP, PLXNA1, PLXNA2, PLXNB2, PM20D1, PNLIPRP2, PODXL, POLRMT, POM121L2, POMC, POMZP3, PON1, PON3, POSTN, POU2F1, POU3F2, POU3F3, POU5F1B, PPIF, PPP1R11, PPP1R12C, PPP1R15A, PPP1R16B, PPP1R9A, PPP2R2A, PPP3CC, PRAC1, PRAME, PRDM1, PRDM11, PRDM13, PRDM14, PRDM16, PRDM6, PRDM8, PRIM2, PRIMA1, PRKAG2, PRKAR1B, PRKCZ, PRL, PRM1, PRMT8, PROCA1, PROM1, PROP1, PROX1, PRPH, PRR14, PRR15, PRR36, PRRT1, PRRX1, PRSS16, PRSS23, PRTG, PRX, PRXL2B, PSCA, PSD3, PSD4, PSKH2, PSMA7, PSMG3, PSMG4, PTBP2, PTF1A, PTGDR, PTGER2, PTH1R, PTHLH, PTMA, PTPRE, PTPRF, PTPRK, PTPRN2, PTPRU, PUM1, PVRIG, PWWP2B, PXDN, PYDC2, PYROXD1, QKI, RAB36, RAB3C, RADIL, RAI1, RAMP3, RANBP3L, RASA3, RASAL3, RASGRF1, RASGRF2, RASL10A, RASL10B, RASSF1, RASSF10, RASSF2, RBFOX1, RBFOX3, RBM17, RBM26, RBM33, RBM43, RCAN1, RCN3, REC8, REEP3, REG3A, REL, RELT, RETREG1, REV1, RFPL4B, RFTN1, RGL3, RGMA, RGS17, RHEB, RHOU, RHPN1, RIIAD1, RIMBP2, RIMBP3, RINL, RIPPLY3, RND3, RNF17, RNF207, RNF39, RNF6, ROBO1, ROCK2, ROPN1B, RPA1, RPA3, RPH3A, RPH3AL, RPL36AL, RPL9, RPS27L, RPS6KA2, RPTOR, RRP15, RSPH3, RSPH6A, RUNDC3A, RUNX1T1, RUNX2, RXRA, S100A14, S100A7A, SACK1F, SALL1, SALL3, SALL4, SATB2, SBSPON, SCAND3, SCARA3, SCARF1, SCART1, SCD, SCG5, SCGB3A1, SCML4, SCN4B, SCNN1A, SCT, SCX, SDC1, SDCBP2, SDHB, SDK1, SDR42E1, SEC16A, SEC24D, SEC61A1, SEC61G, SELPLG, SEMA3C, SEMA4D, SEMA6A, SEMA6C, SEPTIN2, SEPTIN9, SERPINA9, SERPINB9, SERTAD4, SFRP2, SFT2D3, SFTA2, SGCD, SGCZ, SGPP2, SH2B2, SH3GL3, SHCBP1L, SHH, SHISA2, SHISAL2A, SHOX2, SHROOM1, SHTN1, SIL1, SIM1, SIM2, SIPA1L2, SIX1, SIX2, SIX3, SIX6, SKOR1, SLAMF7, SLC12A7, SLC14A1, SLC16A4, SLC17A6, SLC17A9, SLC1A2, SLC1A4, SLC22A10, SLC25A2, SLC25A37, SLC25A4, SLC26A5, SLC26A7, SLC27A5, SLC29A4, SLC2A1, SLC2A4RG, SLC2A9, SLC30A8, SLC33A2, SLC35D3, SLC35F1, SLC35F4, SLC36A3, SLC37A1, SLC38A1, SLC38A2, SLC38A3, SLC39A10, SLC44A4, SLC45A1, SLC45A4, SLC4A11, SLC5A12, SLC5A2, SLC6A13, SLC6A18, SLC6A5, SLC7A10, SLFN12, SLFN12L, SLFN13, SLIT2, SLITRK1, SMAD3, SMAD6, SMC1B, SMCO2, SMLR1, SMOC2, SMYD2, SMYD3, SNRPF, SNTG2, SNX13, SOD3, SOS1, SOST, SOWAHA, SOX1, SOX10, SOX11, SOX14, SOX17, SOX2, SOX21, SOX9, SP4, SP5, SP8, SP9, SPACA7, SPAG11B, SPAG6, SPATA18, SPATA19, SPATA22, SPATA32, SPATS2, SPDEF, SPEN, SPG21, SPICE1, SPINK5, SPINT1, SPINT2, SPON1, SPPL2B, SPRED3, SPRR2A, SPRR2B, SPRR2D, SPRR2G, SPSB4, SPTBN1, SQOR, SQSTM1, SRBD1, SRRM3, SST, ST14, ST3GAL2, ST3GAL4, ST6GALNAC2, ST8SIA5, STEAP1B, STEAP4, STK24, STK3, STMND1, STX16, STYXL2, SUCO, SUGCT, SULF1, SULF2, SYBU, SYNE1, SYNJ2, SYNPO, TACSTD2, TAF3, TAGLN3, TANK, TAP2, TBCA, TBCD, TBPL2, TBR1, TBX1, TBX15, TBX18, TBX2, TBX20, TBX21, TBX3, TBX4, TBX5, TBXT, TCEA3, TCERG1L, TCF12, TCF21, TCF7L1, TCHH, TDRD5, TEKT5, TENM3, TENM4, TEX26, TEX29, TEX46, TFAP2A, TFAP2B, TFAP2C, TFAP2E, TFB2M, TFDP1, TFR2, TG, TGFB3, TGFBR3, THAP12, THBS2, THY1, TIAM2, TIFAB, TIMP3, TINAGL1, TJP1, TKT, TLE4, TLR4, TLX1, TLX2, TLX3, TM4SF4, TMC3, TMC4, TMEM100, TMEM106C, TMEM114, TMEM121B, TMEM132B, TMEM132D, TMEM161B, TMEM165, TMEM171, TMEM174, TMEM177, TMEM178B, TMEM18, TMEM181, TMEM191B, TMEM191C, TMEM200A, TMEM201, TMEM239, TMEM26, TMEM33, TMEM40, TMEM51, TMEM54, TMEM64, TMEM67, TMEM9, TMTC1, TMTC3, TNFRSF10C, TNFRSF11B, TNFRSF17, TNFSF12-TNFSF13, TNFSF8, TNIK, TNK2, TNNI2, TNNT3, TNR, TNXB, TOLLIP, TOM1L1, TOMM20, TOP1MT, TOR4A, TOX2, TP53INP2, TP73, TPBG, TPD52L1, TPO, TPRG1, TRABD, TRANK1, TRAPPC11, TRAPPC2L, TRH, TRIB1, TRIM10, TRIM15, TRIM24, TRIM37, TRIM40, TRIM49B, TRIM58, TRIM61, TRIM64C, TRIM7, TRIM71, TRIO, TRIP10, TRPA1, TRPM3, TRPM8, TRPS1, TSBP1, TSLP, TSN, TSNARE1, TSPAN18, TSPAN3, TSPYL5, TSSK6, TSTD1, TTC22, TTC34, TTC9, TTLL10, TTLL4, TTYH2, TUB, TUBAL3, TUBB8, TUBG2, TUBGCP5, TUNAR, TUSC3, TVP23A, TXNRD1, UBE2QL1, UBE2U, UBP1, UBQLNL, UBR7, UBTD1, UCN3, UFSP1, UGT2B28, UMODL1, UNCX, URAD, USH1C, USP3, USP43, UTP6, UVSSA, VAPA, VASP, VAV2, VAX1, VAX2, VEGFC, VGLL2, VGLL4, VHL, VSIG10L, VSIG2, VSX2, VWDE, WAPL, WDFY1, WDR1, WDR24, WDR27, WDR36, WDR41, WHRN, WIPF3, WNK4, WNT3, WNT5A, WNT5B, WNT7B, WNT8B, WRAP73, WSB1, WSCD2, WT1, WTIP, WWP2, WWTR1, XRCC2, XYLT1, YAP1, ZAR1, ZBED4, ZBTB16, ZBTB18, ZBTB20, ZDHHC14, ZEB2, ZFAND2A, ZFAT, ZFHX3, ZFHX4, ZFP2, ZFP36L1, ZFP42, ZFP57, ZFYVE19, ZFYVE28, ZIC1, ZIC2, ZIC4, ZIC5, ZKSCAN2, ZNF135, ZNF136, ZNF184, ZNF19, ZNF208, ZNF213, ZNF229, ZNF233, ZNF254, ZNF273, ZNF274, ZNF280D, ZNF281, ZNF311, ZNF322, ZNF366, ZNF385D, ZNF443, ZNF469, ZNF479, ZNF496, ZNF518B, ZNF536, ZNF541, ZNF568, ZNF596, ZNF607, ZNF608, ZNF615, ZNF678, ZNF709, ZNF764, ZNF777, ZNF787, ZNF808, ZNF883, ZSCAN12, ZSCAN30, ZSCAN5A

Column: MC-64-44-s004.csv--SYMBOL
Genes (1735): A2ML1, AAK1, AATF, ABCA6, ABCC4, ABCD3, ABHD15, ABL2, ABLIM3, ABR, ABT1, ABTB3, ACP5, ACR, ACRBP, ACSF2, ACSF3, ACSL1, ACSM1, ACSM5, ACTC1, ACTN3, ACTR3B, ACTRT2, ACYP2, ADAM32, ADAMTS17, ADAP1, ADARB2, ADAT2, ADCY1, ADGRA1, ADGRB1, ADGRD1, ADRA1A, ADRB2, AGL, AGMO, AGPAT3, AGPAT5, AHSP, AIFM3, AJAP1, AKAIN1, AKR1C2, AKR7A3, AKR7L, ALCAM, ALDH8A1, ALDOC, ALG10, ALG1L2, ALLC, ALOX12, ALPG, ALPK3, ALX3, ALX4, AMIGO3, AMPD3, AMTN, AMZ1, ANGPT1, ANGPTL2, ANK1, ANK2, ANKIB1, ANKRD1, ANKRD28, ANKRD30A, ANKRD34B, ANKS1B, ANO9, AP2A2, APC, APCS, APH1A, APOA5, APOBEC1, AQP12A, AQP12B, ARC, ARHGAP22, ARHGAP24, ARHGAP33, ARHGAP42, ARHGAP8, ARHGEF10, ARHGEF25, ARHGEF26, ARID1B, ARL5C, ARL6IP6, ARPC3, ART3, ASAH2, ASCL2, ASCL4, ASIC4, ASIP, ASXL2, ATAD3C, ATCAY, ATP11A, ATP5MC2, ATP6V0A2, ATP8B4, ATPSCKMT, ATXN7L1, B3GALNT1, BAG4, BAIAP2L1, BANP, BARHL2, BARX1, BARX2, BATF, BAZ2B, BBOX1, BCAN, BCAS3, BCAT1, BCL6B, BDNF, BEND7, BHLHA9, BHMT, BICRAL, BMP5, BNIP3L, BOLA3, BOLL, BPI, BPIFB2, BRD7, BRI3BP, BRME1, BTF3, BTN3A2, BTRC, BUD13, C10orf143, C13orf42, C14orf132, C16orf95, C17orf107, C19orf25, C19orf81, C1GALT1, C1QL1, C1QL3, C1QL4, C1QTNF7, C1QTNF9B, C1orf141, C1orf87, C1orf94, C2orf69, C5orf52, C6orf47, C6orf58, CA4, CA8, CACNA1C, CACNA2D1, CACNA2D4, CACNG7, CACNG8, CADM3, CALCOCO1, CALD1, CAMTA1, CAPN8, CARD11, CARHSP1, CASD1, CASP8, CATIP, CAVIN1, CBFA2T3, CBLN1, CBX8, CCBE1, CCDC175, CCDC181, CCDC57, CCDC81, CCDC85C, CCK, CCL26, CCL4L1, CCM2L, CCNA1, CCNY, CCNYL1, CCR5, CCZ1B, CD177, CD200R1L, CD2AP, CD300A, CD300LF, CD36, CD48, CD59, CD7, CD70, CD8A, CDC50B, CDCP1, CDH18, CDH20, CDH4, CDH5, CDH6, CDK11A, CDK2AP1, CDKN1A, CDSN, CDX2, CDYL, CELF4, CELSR1, CEP112, CEP350, CEP44, CEP72, CEP85, CERKL, CFAP161, CFAP44, CFAP45, CFAP46, CFAP53, CHAMP1, CHRD, CHRM1, CIBAR2, CIDEA, CIDEB, CIDEC, CIROZ, CITED4, CIZ1, CLDN14, CLDN24, CLDN4, CLDN6, CLDN7, CLEC14A, CLEC7A, CLIC6, CLMP, CLN8, CLPB, CLPSL2, CLPTM1, CMTM2, CNGA3, CNIH3, CNMD, CNPY1, CNST, CNTNAP2, CNTNAP5, COL11A2, COL12A1, COL18A1, COL1A2, COL23A1, COL6A3, COLEC11, COMMD8, COMP, CORO6, CPA6, CPAMD8, CPEB3, CPLANE2, CPLX2, CPLX4, CPNE5, CPQ, CPT1A, CPXM1, CRACDL, CRB2, CRCT1, CREB3L1, CREG1, CREM, CRHR2, CRIPTO, CRPPA, CRYBA2, CRYBB3, CSNK1A1L, CSNK1G3, CST7, CST9L, CTLA4, CTNNA3, CUBN, CUL3, CWC27, CXCL12, CYB5R2, CYBRD1, CYLD, CYP1B1, CYP26A1, CYP26C1, CYP2E1, CYP2F1, CYP2U1, CYP4V2, CYRIA, CYS1, CYSLTR2, CYTH2, CYTL1, DACT1, DAOA, DAPK1, DBX1, DCAF11, DCHS2, DCLK1, DCP2, DCT, DCUN1D2, DDN, DDR1, DDX18, DEAF1, DEFB104B, DEFB107B, DEFB118, DEFB128, DEFB129, DEFB131A, DERL3, DES, DGKA, DGKE, DHH, DHRS2, DHRS4L2, DHRS7C, DHX37, DIP2C, DIPK1B, DISC1, DLG1, DLGAP2, DLX1, DLX2, DLX4, DLX5, DMBT1, DMBX1, DMPK, DMRT2, DMRT3, DMRTA2, DNAAF5, DNAH10, DNAH5, DNAH9, DNAJB6, DNAJC15, DNAJC17, DND1, DNM3, DOCK1, DOCK5, DOK5, DOLPP1, DPP6, DPYS, DRD4, DRGX, DTX2, DUOX1, DUOXA2, DUSP10, DYDC1, DYNC2H1, DYRK4, DYSF, E2F8, EAPP, EBF1, EBF2, ECRG4, ECSIT, EDDM3A, EED, EEF1A1, EEF2KMT, EFCAB13, EFR3A, EGFL7, EGLN1, EGLN2, EGLN3, EGR3, EIF3E, EIF3H, EIF4E, EIF4E1B, EIF5, ELANE, ELAPOR1, ELAVL2, ELFN1, EMX1, EN1, EN2, ENAH, ENGASE, ENO1, EOMES, EP400, EPAS1, EPB41, EPHA1, EPHB3, EPHX3, ERAL1, ERCC4, ERICH1, ERRFI1, ESRP2, ESRRG, ETV3, EVI2A, EVI2B, EVI5L, EVX1, EVX2, EXOC1L, EYA1, F11, F11R, F2RL1, FAM120B, FAM135B, FAM167A, FAM174B, FAM180A, FAM181A, FAM194C, FAM20C, FAM228B, FANCC, FANK1, FAP, FAR2, FARS2, FASN, FAT1, FAXC, FBL, FBLN2, FBN1, FBP1, FBP2, FBXO47, FBXW12, FBXW7, FCAR, FCGR1A, FCRL3, FDX1, FER1L5, FERD3L, FEV, FEZ2, FEZF1, FEZF2, FGF18, FGF22, FGF4, FGF5, FHIT, FJX1, FMN2, FMO2, FMOD, FNDC3B, FOS, FOSB, FOXA1, FOXA2, FOXB1, FOXB2, FOXC1, FOXC2, FOXD2, FOXD3, FOXD4, FOXD4L1, FOXE1, FOXF2, FOXG1, FOXH1, FOXK1, FOXK2, FOXL1, FOXL2, FOXP4, FRAS1, FRMD1, FRMD4A, FRMD6, FSCN2, FTH1, FUT2, FZD1, FZD5, FZD7, G6PC3, GAA, GAD1, GADD45B, GAK, GAL3ST4, GALNT10, GALNT13, GALNT9, GAP43, GARIN3, GAS1, GATA2, GATA3, GATA4, GBX2, GCM2, GCSAM, GDAP2, GDF6, GDF7, GDNF, GFI1, GFOD1, GGN, GIMD1, GINM1, GINS2, GJA3, GJB2, GJB5, GJB6, GLDC, GLI2, GLMP, GLRA1, GLRX5, GLT1D1, GMCL2, GMPPA, GNA12, GNAI1, GNG4, GP2, GP5, GPAT4, GPC1, GPC6, GPM6A, GPR139, GPR146, GPR25, GPR62, GPR83, GPRIN1, GPX5, GRAMD2B, GREB1, GRHL2, GRID1, GRID2IP, GRIN2A, GRIN2D, GRM4, GSC, GSE1, GSTM1, GSTM5, GSX2, GUCY2D, GYPC, H1-1, H4C13, H4C6, HADHA, HAND1, HAND2, HAS2, HAS3, HAX1, HBE1, HCK, HCN2, HDAC4, HEATR5A, HECW1, HEPHL1, HEXD, HEY1, HHEX, HHLA2, HIPK2, HJV, HK2, HLA-A, HLA-B, HLA-C, HLA-DOB, HLA-DPA1, HLA-DQA1, HLA-DQA2, HLA-DQB1, HLA-DQB2, HLA-DRA, HLA-DRB1, HLA-DRB5, HLA-E, HLA-G, HLX, HMGA2, HMGCLL1, HMSD, HMX2, HNF1B, HOOK2, HORMAD2, HOXA1, HOXA10, HOXA13, HOXA2, HOXA6, HOXA7, HOXA9, HOXB1, HOXB13, HOXB3, HOXB5, HOXB8, HOXC10, HOXC12, HOXC13, HOXC4, HOXC6, HOXC8, HOXD10, HOXD11, HOXD12, HOXD13, HOXD3, HOXD4, HOXD8, HOXD9, HPCAL4, HPN, HPSE2, HRH1, HS3ST3A1, HS3ST4, HSP90AA1, HSPA12A, HSPG2, HTATIP2, HTR2A, ICAM5, ID2, IFT38, IFT81, IGDCC4, IGF1R, IL12RB1, IL17C, IL17D, IL17RD, IL18, ILDR1, IMPA1, IMPA2, INAVA, INHBA, INO80D, INPP5A, INSC, INSIG1, INSIG2, INSRR, INTU, IPO4, IPPK, IRF6, IRX1, IRX2, IRX3, IRX4, IRX5, IRX6, ISL1, ISL2, ITGB1BP1, ITGBL1, ITM2C, ITPKA, IVL, JAG2, JAKMIP3, KAT7, KAZALD1, KBTBD11, KBTBD12, KCNA4, KCNAB3, KCNC2, KCNG3, KCNH8, KCNIP2, KCNJ16, KCNJ2, KCNJ8, KCNK10, KCNK9, KCNS1, KCNS2, KCTD5, KDR, KIF19, KIF21A, KIF26A, KIRREL1, KIZ, KLF13, KLHL14, KLHL20, KLHL35, KLLN, KNDC1, KRABD3, KRAS, KRR1, KRT3, KRT38, KRT7, KRT82, KRTAP12-2, KRTAP20-3, KRTAP27-1, KRTAP3-3, KRTAP4-1, L1TD1, L3HYPDH, LAD1, LAMB4, LAMC2, LBX1, LBX2, LCE3D, LCE3E, LCLAT1, LDHA, LDHC, LDLR, LDLRAD4, LEP, LGALS3, LGALS7, LGALS8, LHCGR, LHFPL4, LHX1, LHX2, LHX5, LHX6, LHX8, LHX9, LIF, LILRA1, LIMCH1, LIMD1, LIMS1, LIN28B, LINGO3, LMO3, LMX1A, LMX1B, LNX1, LRIF1, LRIT2, LRRC14, LRRC17, LRRC20, LRRC24, LRRC61, LRRK1, LRRTM4, LSM5, LTBP4, LTK, LUZP2, LVRN, LXN, LY6G5C, LY75, LY75-CD302, LY96, LYL1, LYPD6B, M1AP, MACROH2A1, MAD1L1, MAEL, MAF, MAFB, MAML2, MAML3, MAN2B1, MAP3K13, MAP3K21, MAPK9, MAS1L, MAST4, MBNL1, MBNL2, MBOAT2, MCC, MCIDAS, MDGA1, MDM4, MECOM, MEF2B, MEF2D, MEGF11, MEGF8, MEI1, MEIS1, MEST, MET, MFHAS1, MGAT5B, MGMT, MIB2, MICAL3, MITF, MKKS, MKX, MLPH, MMP17, MMP23B, MMP27, MMP9, MN1, MNX1, MOGAT1, MOGAT3, MORN5, MPP4, MRGPRX4, MROH5, MRPL1, MRPL23, MRPL28, MRPL36, MRPL37, MRPS22, MRPS23, MRTO4, MSANTD1, MSC, MSI2, MSRA, MST1, MST1R, MSX1, MSX2, MT1G, MTMR7, MTUS2, MUC21, MUC4, MXRA7, MXRA8, MYBPC1, MYF6, MYH11, MYL1, MYL12B, MYL7, MYLK, MYO10, MYO16, MYO7A, MYOCD, MYOF, MYOM2, MYOZ3, MYT1L, NAALADL1, NADK, NAF1, NAGPA, NAPRT, NBEA, NCAPH, NCK2, NCOA5, NCOR2, NCR2, NDFIP1, NDN, NDRG1, NDUFA10, NDUFAF1, NDUFS6, NECTIN1, NEFL, NEK10, NEURL1, NEUROG1, NEUROG2, NFASC, NFATC1, NFATC2, NFIA, NFIB, NFIC, NKX2-1, NKX2-2, NKX2-3, NKX2-4, NKX2-5, NKX2-6, NKX2-8, NKX3-2, NKX6-1, NKX6-2, NLRP2, NLRP3, NLRP4, NLRP5, NLRP9, NMBR, NME1, NMNAT3, NMRAL1, NOBOX, NOTCH4, NPAS2, NPAS3, NPHP4, NPSR1, NPY2R, NR1I2, NR2E1, NR2F1, NR2F2, NR4A2, NR4A3, NR5A2, NRAP, NRBP2, NRDE2, NRN1, NRXN1, NRXN2, NSMF, NT5C1B-RDH14, NT5DC3, NTF3, NTM, NTN4, NTNG2, NUP35, NXN, NXPH1, OAZ3, OBP2B, OCA2, OLIG2, ONECUT1, ONECUT2, ONECUT3, OPCML, OPLAH, OPN1SW, OPRD1, OR10J1, OR10K1, OR12D3, OR13G1, OR14C36, OR1F1, OR2A2, OR2A5, OR2V2, OR4C6, OR4D1, OR4D2, OR4N4, OR51A2, OR51E1, OR52M1, OR5AN1, OR5H15, OR6S1, OR7D4, OR8A1, OSBPL7, OSGIN1, OSR1, OSR2, OTOP1, OTP, OTX1, OTX2, OVGP1, OXCT2, OXR1, OXTR, P2RY12, PACSIN2, PAH, PALLD, PALM2AKAP2, PAM, PAPLN, PAPOLA, PAPOLB, PAPPA2, PAQR4, PAQR6, PARP12, PARP15, PARP4, PARVA, PATJ, PAX1, PAX2, PAX3, PAX5, PAX6, PAX7, PAX8, PAX9, PBX3, PCBD1, PCBP3, PCDHA10, PCDHA12, PCDHA2, PCDHA3, PCDHA6, PCDHA7, PCDHA8, PCDHB13, PCDHB15, PCDHB16, PCDHB2, PCDHB3, PCDHB4, PCDHB8, PCDHGA10, PCDHGA11, PCDHGA12, PCDHGA3, PCDHGA5, PCDHGA6, PCDHGA7, PCDHGA8, PCDHGA9, PCDHGB2, PCDHGB3, PCDHGB4, PCDHGB5, PCDHGB6, PCDHGB7, PCDHGC4, PCSK6, PDAP1, PDE10A, PDE11A, PDE4A, PDGFC, PDHA2, PDHB, PDIA6, PDLIM3, PDPN, PDX1, PDZD2, PENK, PFKL, PFKP, PFN3, PGBD5, PGGHG, PGPEP1L, PHB1, PHF19, PHLDA1, PHOX2A, PHOX2B, PIAS4, PIP5KL1, PITX1, PITX2, PKDREJ, PKHD1, PKN1, PKP1, PLCH1, PLD1, PLEC, PLEK2, PLEKHA7, PLEKHG4B, PLEKHG6, PLEKHM1, PLVAP, PLXNA1, PLXNA2, PLXNB2, PM20D1, PNLIPRP2, PODXL, POLRMT, POM121L2, POMC, POMZP3, PON1, PON3, POSTN, POU2F1, POU3F2, POU3F3, POU5F1B, PPIF, PPP1R11, PPP1R12C, PPP1R15A, PPP1R16B, PPP1R9A, PPP2R2A, PPP3CC, PRAC1, PRAME, PRDM1, PRDM11, PRDM13, PRDM14, PRDM16, PRDM6, PRDM8, PRIM2, PRIMA1, PRKAG2, PRKAR1B, PRKCZ, PRL, PRM1, PRMT8, PROCA1, PROM1, PROP1, PROX1, PRPH, PRR14, PRR15, PRR36, PRRT1, PRRX1, PRSS16, PRSS23, PRTG, PRX, PRXL2B, PSCA, PSD3, PSD4, PSKH2, PSMA7, PSMG3, PSMG4, PTBP2, PTF1A, PTGDR, PTGER2, PTH1R, PTHLH, PTMA, PTPRE, PTPRF, PTPRK, PTPRN2, PTPRU, PUM1, PVRIG, PWWP2B, PXDN, PYDC2, PYROXD1, QKI, RAB36, RAB3C, RADIL, RAI1, RAMP3, RANBP3L, RASA3, RASAL3, RASGRF1, RASGRF2, RASL10A, RASL10B, RASSF1, RASSF10, RASSF2, RBFOX1, RBFOX3, RBM17, RBM26, RBM33, RBM43, RCAN1, RCN3, REC8, REEP3, REG3A, REL, RELT, RETREG1, REV1, RFLNA, RFPL4B, RFTN1, RGL3, RGMA, RGS17, RHEB, RHOU, RHPN1, RIIAD1, RIMBP2, RIMBP3, RINL, RIPPLY3, RND3, RNF17, RNF207, RNF39, RNF6, ROBO1, ROCK2, ROPN1B, RPA1, RPA3, RPH3A, RPH3AL, RPL36AL, RPL9, RPS27L, RPS6KA2, RPTOR, RRP15, RSPH3, RSPH6A, RUNDC3A, RUNX1T1, RUNX2, RXRA, S100A14, S100A7A, SACK1F, SALL1, SALL3, SALL4, SATB2, SBSPON, SCAND3, SCARA3, SCARF1, SCART1, SCD, SCG5, SCGB3A1, SCML4, SCN4B, SCNN1A, SCT, SCX, SDC1, SDCBP2, SDHB, SDK1, SDR42E1, SEC16A, SEC24D, SEC61A1, SEC61G, SELPLG, SEMA3C, SEMA4D, SEMA6A, SEMA6C, SERPINA9, SERPINB9, SERTAD4, SFRP2, SFT2D3, SFTA2, SGCD, SGCZ, SGPP2, SH2B2, SH3GL3, SHCBP1L, SHH, SHISA2, SHISAL2A, SHOX2, SHROOM1, SHTN1, SIL1, SIM1, SIM2, SIPA1L2, SIX1, SIX2, SIX3, SIX6, SKOR1, SLAMF7, SLC12A7, SLC14A1, SLC16A4, SLC17A6, SLC17A9, SLC1A2, SLC1A4, SLC22A10, SLC25A2, SLC25A37, SLC25A4, SLC26A5, SLC26A7, SLC27A5, SLC29A4, SLC2A1, SLC2A4RG, SLC2A9, SLC30A8, SLC33A2, SLC35D3, SLC35E2B, SLC35F1, SLC35F4, SLC36A3, SLC37A1, SLC38A1, SLC38A2, SLC38A3, SLC39A10, SLC44A4, SLC45A1, SLC45A4, SLC4A11, SLC5A12, SLC5A2, SLC6A13, SLC6A18, SLC6A5, SLC7A10, SLFN12, SLFN12L, SLFN13, SLIT2, SLITRK1, SMAD3, SMAD6, SMC1B, SMCO2, SMLR1, SMOC2, SMYD2, SMYD3, SNRPF, SNTG2, SNX13, SOD3, SOS1, SOST, SOWAHA, SOX1, SOX10, SOX11, SOX14, SOX17, SOX2, SOX21, SOX9, SP4, SP5, SP8, SP9, SPACA7, SPAG11B, SPAG6, SPATA18, SPATA19, SPATA22, SPATA32, SPATS2, SPDEF, SPEN, SPG21, SPICE1, SPINK5, SPINT1, SPINT2, SPON1, SPPL2B, SPRED3, SPRR2A, SPRR2B, SPRR2D, SPRR2G, SPSB4, SPTBN1, SQOR, SQSTM1, SRBD1, SRRM3, SST, ST14, ST3GAL2, ST3GAL4, ST6GALNAC2, ST8SIA5, STEAP1B, STEAP4, STK24, STK3, STMND1, STX16, SUCO, SUGCT, SULF1, SULF2, SYBU, SYNE1, SYNJ2, SYNPO, TACSTD2, TAF3, TAGLN3, TANK, TAP2, TBCA, TBCD, TBPL2, TBR1, TBX1, TBX15, TBX18, TBX2, TBX20, TBX21, TBX3, TBX4, TBX5, TBXT, TCEA3, TCERG1L, TCF12, TCF21, TCF7L1, TCHH, TDRD5, TEKT5, TENM3, TENM4, TEX26, TEX29, TEX46, TFAP2A, TFAP2B, TFAP2C, TFAP2E, TFB2M, TFDP1, TFR2, TG, TGFB3, TGFBR3, THAP12, THBS2, THY1, TIAM2, TIFAB, TIMP3, TINAGL1, TJP1, TKT, TLE4, TLR4, TLX1, TLX2, TLX3, TM4SF4, TMC3, TMC4, TMEM100, TMEM106C, TMEM114, TMEM121B, TMEM132B, TMEM132D, TMEM161B, TMEM165, TMEM171, TMEM174, TMEM177, TMEM178B, TMEM18, TMEM181, TMEM191B, TMEM191C, TMEM200A, TMEM201, TMEM239, TMEM26, TMEM33, TMEM40, TMEM51, TMEM54, TMEM64, TMEM67, TMEM9, TMTC1, TMTC3, TNFRSF10C, TNFRSF11B, TNFRSF17, TNFSF12-TNFSF13, TNFSF8, TNIK, TNK2, TNNI2, TNNT3, TNR, TNXB, TOLLIP, TOM1L1, TOMM20, TOP1MT, TOR4A, TOX2, TP53INP2, TP73, TPBG, TPD52L1, TPO, TPRG1, TRABD, TRANK1, TRAPPC11, TRAPPC2L, TRH, TRIB1, TRIM10, TRIM15, TRIM24, TRIM37, TRIM40, TRIM49B, TRIM58, TRIM61, TRIM64C, TRIM7, TRIM71, TRIO, TRIP10, TRPA1, TRPM3, TRPM8, TRPS1, TSBP1, TSLP, TSN, TSNARE1, TSPAN18, TSPAN3, TSPYL5, TSSK6, TSTD1, TTC22, TTC34, TTC9, TTLL10, TTLL4, TTYH2, TUB, TUBAL3, TUBB8, TUBG2, TUBGCP5, TUNAR, TUSC3, TVP23A, TXNRD1, UBE2QL1, UBE2U, UBP1, UBQLNL, UBR7, UBTD1, UCN3, UFSP1, UGT2B28, UMODL1, UNCX, URAD, USH1C, USP3, USP43, UTP6, UVSSA, VAPA, VASP, VAV2, VAX1, VAX2, VEGFC, VGLL2, VGLL4, VHL, VSIG10L, VSIG2, VSX2, VWDE, WAPL, WDFY1, WDR1, WDR24, WDR27, WDR36, WDR41, WHRN, WIPF3, WNK4, WNT3, WNT5A, WNT5B, WNT7B, WNT8B, WRAP73, WSB1, WSCD2, WT1, WTIP, WWP2, WWTR1, XRCC2, XYLT1, YAP1, ZAR1, ZBED4, ZBTB16, ZBTB18, ZBTB20, ZDHHC14, ZEB2, ZFAND2A, ZFAT, ZFHX3, ZFHX4, ZFP2, ZFP36L1, ZFP42, ZFP57, ZFYVE19, ZFYVE28, ZIC1, ZIC2, ZIC4, ZIC5, ZKSCAN2, ZNF117, ZNF135, ZNF136, ZNF184, ZNF19, ZNF208, ZNF213, ZNF229, ZNF233, ZNF254, ZNF273, ZNF274, ZNF280D, ZNF281, ZNF311, ZNF322, ZNF366, ZNF385D, ZNF443, ZNF469, ZNF479, ZNF496, ZNF518B, ZNF536, ZNF541, ZNF568, ZNF596, ZNF607, ZNF608, ZNF615, ZNF678, ZNF709, ZNF764, ZNF777, ZNF787, ZNF808, ZNF883, ZSCAN12, ZSCAN30, ZSCAN5A

Column: MC-64-44-s005.csv--ENSEMBL_Id; MC-64-44-s005.csv--Gene_Symbol
Genes (54): ALX4, ARHGAP8, ARL5C, CA4, CCNA1, CORO6, CRACDL, CYB5R2, DNAH10, EN1, EN2, EPHA1, EPHX3, FERD3L, FOXD2, FOXD4, FOXG1, FOXH1, FOXL2, GATA2, GRHL2, HOXB13, HOXB5, HOXC13, ID2, ILDR1, INSIG1, IRF6, ISL2, LBX1, MCIDAS, MRPL36, NKX2-2, NKX2-5, OR6S1, OSR1, OTX1, PRDM13, SACK1F, SIM2, SIX3, SLC5A2, SOX14, SOX17, SPACA6, SPATA32, SYNPO, TIFAB, TLX2, TMPRSS2, TRH, TRIM7, WSB1, ZIC2
